Gene lists read by software from the paper's tables and supplementary files (Rummagene). Names were converted to human gene symbols, whatever the organism studied; row order is not kept.

Genes (10): C12orf57, C2, C3, C4A, C5, C6, C7, C9, PLAC8, SUPT20H
Column: 12913_2025_Article_13836.nxml-Table_2-Caregivers; 12913_2025_13836_MOESM4_ESM.xlsx-Caregivers_Thematic_summary-Unnamed_0

Paper: PMC12777294
